Paper: PMC13754781
Source: Rummagene, which extracts columns of genes from supplementary tables. Genes are given as human symbols even where the study used another organism, and not in the table's order.

Column: 41420_2026_3303_MOESM3_ESM.pdf-0-Unnamed_12
Genes (6): LDHA SLC2A1 HK2 VRK2 PFKM PKM

Column: 41420_2026_3303_MOESM3_ESM.pdf-0-VRK2
Genes (7): SLC2A1 PKM LDHA SP1 PFKM VRK2 HK2
